Paper: PMC12631191
Gene lists read by software from the paper's tables and supplementary files (Rummagene). Names were converted to human gene symbols, whatever the organism studied; row order is not kept.

Column: ijbsv21p6808.nxml-Table_4-Metalloproteases
Genes (13): MMP10, MMP13, MMP15, MMP16, MMP17, MMP20, MMP23B, MMP24, MMP26, MMP27, MMP28, MMP8, MMP9
